Paper: PMC12729403
Source: Rummagene, which extracts columns of genes from supplementary tables. Genes are given as human symbols even where the study used another organism, and not in the table's order.

Column: 12935_2025_Article_4076.nxml-Table_1-Target
Genes (13): FBXL2, FBXL20, FBXL3, FBXO11, FBXO22, FBXO31, FBXO32, FBXO4, FBXO47, FBXW11, FBXW7, FBXW8, KDM2A
